Paper: PMC3257664
Gene lists read by software from the paper's tables and supplementary files (Rummagene). Names were converted to human gene symbols, whatever the organism studied; row order is not kept.

Column: nutrients-02-00551.nxml--Protein_domains
Caption: represent a large super family of proteins whose members are grouped in different classes (**Table 1**)  The mammalian histone deacetylase superfamily. The list does not include class III HDACs, a term sometimes used to indicate sirtuins, a distinct group of deacetylasesDeacetylase catalytic domainHDAC2HDAC3HDAC8HDAC5HDAC7HDAC9HDAC10
Genes (7): HDAC10 HDAC2 HDAC3 HDAC5 HDAC7 HDAC8 HDAC9
